Paper: PMC9228728
Gene lists read by software from the paper's tables and supplementary files (Rummagene). Names were converted to human gene symbols, whatever the organism studied; row order is not kept.

Column: vaccines-10-00927.nxml--Increased_Phosphorylation
Caption: 0.05 differences in phosphorylation levels in response to PCEP relative to the PBS control (**Table 2**)  Differentially Phosphorylated Peptides in Muscle is Response to PCEPIDShc1PLCG2Smad3SykCk2-BCdk4p300EP300CTNNB1TAK1SEK1Grb10K8Sek1EGFRSOC3TBK1Smad6Cdc42XIAPIRAK4SMAD3STMN1CDK2TrKAP27kip1CrkIRAK1TNIKTyk2gp130CREBSHC3PI3K p85IFNAR1STAT6HSP60GIT2IFNGR1
Genes (20): GIT2 TBK1 STMN1 CREB1 CDK2 EP300 STAT6 SHC3 IFNGR1 PLCG2 EGFR HSPD1 IRAK1 SMAD3 TNIK CTNNB1 IRAK4 MAP2K4 XIAP IFNAR1
